Paper: PMC10650166
Gene lists read by software from the paper's tables and supplementary files (Rummagene). Names were converted to human gene symbols, whatever the organism studied; row order is not kept.

Column: molecules-28-07342.nxml--Protein
Caption: the 22 selected proteins were the target protein of native (±)-KU and cancer-related proteins, **Table 1**  Potential targets of (±)-KU and its derivatives(+)-KUCell signalingACDY10AKTCSF1REGFRFLT3GSK3bHER2Hsp90αHsp90βJAK1MDM2MEK1mTORNF-kBPI3KPKCRIPKSTAT3Cell invasionAKR1B1VEGFRCell cycleCDK1CyclinB1
Genes (14): AKR1B1, AKT1, CDK1, CSF1R, EGFR, ERBB2, FLT3, JAK1, KDR, MAP2K1, MDM2, NFKB1, PRRT2, STAT3
